Paper: PMC5563918
Gene lists read by software from the paper's tables and supplementary files (Rummagene). Names were converted to human gene symbols, whatever the organism studied; row order is not kept.

Column: 13020_2017_Article_145.nxml--Major_targets
Caption: disorders molecular targets. As listed in Additional file 2: Table S5, a total of 4**1**  Docking scores of QXHC candidate targets with the corresponding chemical components containing in QXHCABL1PRKACATLR4PTGS2ASS1NOS2PRKCAWARS
Genes (8): ABL1, ASS1, NOS2, PRKACA, PRKCA, PTGS2, TLR4, WARS1
